Source: Rummagene, which extracts columns of genes from supplementary tables. Genes are given as human symbols even where the study used another organism, and not in the table's order.

Genes (8): DIO2, ID1, MT-ND1, MT-ND2, MT-ND3, MT-ND4, MT-ND5, MT-ND6
Column: EMS209684-supplement-Supplemental_Material.pdf-0-Unnamed_0

Paper: PMC7618449
